Source: Rummagene, which extracts columns of genes from supplementary tables. Genes are given as human symbols even where the study used another organism, and not in the table's order.

Genes (21): APC CDH1 CDH13 DAPK1 DLC1 FHIT GSTP1 MGMT MLH1 MRPL28 PRDM2 RASSF1 ROBO1 RPRM RUNX3 SEMA3B SOCS1 TIMP3 TP73 UCHL1 ZMYND10
Column: 1868-7083-4-11.nxml--Gene_name
Caption: established that aberrant hypermethylation is an important event in the carcinogenesis of GBC (Table **1**)  Summary of the methylation rate of multiple genes studied in advanced gallbladder cancerCDH1FHITAPChMLH1p16p15DAPK1DLC1RASSF1MGMTCDH13TIMP3GSTP1RARβ2REPRIMOSHP13-OST-2RUNX3RIZ1HPP1P73SOCS-1DCR2SEMA3BDUTT1BLUUCHL1p14

Genes (8): APC CDH1 DAPK1 DLC1 FHIT MLH1 MRPL28 RASSF1
Column: 1868-7083-4-11.pdf-12-Gene_name

Genes (13): CDH13 GSTP1 MGMT PRDM2 ROBO1 RPRM RUNX3 SEMA3B SOCS1 TIMP3 TP73 UCHL1 ZMYND10
Column: 1868-7083-4-11.pdf-13-Unnamed_0

Paper: PMC3465181
